Paper: PMC12167766
Gene lists read by software from the paper's tables and supplementary files (Rummagene). Names were converted to human gene symbols, whatever the organism studied; row order is not kept.

Column: supplementary_information_bbaf274.docx-2-Type
Genes (6): LGMN, AIP, SERPINF2, AFP, NDUFAB1, WDTC1
